Paper: PMC9861476
Source: Rummagene, which extracts columns of genes from supplementary tables. Genes are given as human symbols even where the study used another organism, and not in the table's order.

Column: ijms-24-01255.nxml--Location_Direction
Caption: TM domains which appear to be organized in the same direction to each other (**Table 2**)  Conserved TM motifs in the LIV-1 family of zinc transporters. The table below shows the conserved motifs in TM domains of the nine human members of the LIV-1 family of zinc transporters as well as the N-terminal CPALLY motif. The arrows indicate the direction of the motif within the TM domain showing consistency in each protein, the down arrow represents the positioning from the outside towards the cytoplasm, whereas the up arrow represents the reverse directionZIP4ZIP5ZIP6ZIP7ZIP8ZIP10ZIP12ZIP13ZIP14
Genes (8): SLC39A10, SLC39A12, SLC39A13, SLC39A14, SLC39A5, SLC39A6, SLC39A7, SLC39A8
